Paper: PMC12489129 (part 3 of 4)
Gene lists read by software from the paper's tables and supplementary files (Rummagene). Names were converted to human gene symbols, whatever the organism studied; row order is not kept.

Column: 41598_2025_16523_MOESM6_ESM.xlsx-Sheet15_Up_Isoform__RNA-associated_gene
Genes (2193): CTNND1, CDC42EP1, FAM219A, KLHL21, COL16A1, EPAS1, EPS8L1, CHRNG, MAPK8IP3, EPC1, SUN2, SPATS2, ZNF641, ATP6AP1, CRLS1, POLDIP2, DVL3, TMEM220, ZNF274, ARIH2, LAMTOR5, EIF5A, SEC61G, LYRM1, XRCC4, SIKE1, EMG1, GID4, ATP1A1, SUPT7L, ANKRD34A, LNX1, MCF2L, CACNG1, PLAAT3, CRMP1, GRN, TCAF1, SLC12A6, NEXN, GOLGA2, JPH2, HDAC8, HSPB3, SLX9, LRSAM1, MTA1, PRKRA, SLC15A4, TMEM192, TGFB3, PACS2, PHF20, DES, ARID5A, SERPINF1, C2orf76, BRD3, OSBPL6, DHCR24, FASTKD4, WDR24, GCDH, RGMB, EEF1E1, SMYD1, POLR2I, EVI5L, FMOD, TDRD7, XIRP1, GABARAPL1, SH2D4A, STAU1, NFE2L1, ATXN1, LONP1, NXF1, NUTF2, SSNA1, CRYAB, PLD6, TCP11L2, DRC10, MED16, C5orf63, SMG5, ARVCF, ATP6V0B, RHBDD1, RIPOR2, IDS, SDHA, MAGED1, STK38, ABHD17B, FBXO27, POPDC1, ETFDH, PPP2R3B, TSLIG2, RRAGC, NARS2, RHBDD3, CHPF, ADAMTS9, PTGES3, ATP6V0A1, ITGA6, SDE2, ABCF3, KIAA0319L, CLSTN2, CHCHD5, M6PR, NPIPB11, FDX2, CEBPG, UBE4B, PPIC, ZBTB17, SEPTIN11, MMAB, CMTM7, CMC1, FANCD2, ZNF587, TPGS2, IFITM10, ADPRS, CRPPA, HOOK2, RELL1, CIAPIN1, ACAT2, B3GNT8, PACC1, RNF25, KATNIP, SLN, CACNG6, ACYP2, RANBP10, EIF1AD, LPCAT4, BRSK1, SGCG, EXOC7, AK6, PDLIM3, PI4K2A, COA6, KREMEN2, EEPD1, GPC1, FLII, FAM220A, WDR18, NFATC1, OLA1, PRDX6, SNRPA1, WWTR1, KLHL41, AP5S1, KCNJ12, DAD1, STAB2, MAP7D1, GYG1, OTUD3, CCDC86, ZBTB35, UBE2J1, TSPAN6, PIK3C2B, EIF1B, COXFA4, EPDR1, ATP6V1G1, RNF187, DYNC1LI2, TOLLIP, SPTLC1, PDLIM7, H4C8, TPMT, RNF121, NMT1, ZNF124, CCDC107, PLA2G12A, SAP30BP, AZIN2, GRSF1, PPP3CB, TIMM44, DCUN1D5, ULBP2, ACOT7, ZNRF3, GPRC5B, MESD, CDC42EP2, UFM1, PTRH2, RTL8C, ABCB6, DAG1, MRPL37, ARPC4, TCEAL7, ROGDI, ITFG1, CAVIN4, THAP8, OPHN1, PSMD5, AFMID, KIAA0930, NOL9, MAPK12, SMYD4, SCG2, PAAF1, PLGRKT, LPCAT3, GSG1, SHD, ERGIC1, PRCC, ERCC1, SCN1B, EAF1, POU6F1, SDR39U1, TRAFD1, TAF12, CLK3, PPHLN1, NOP10, AK1, ZNF680, TPD52L1, GRAMD2B, RABEP2, HECA, TRAF4, EOLA1, PTK7, COQ10A, ITGB1, SHISA2, ETFRF1, SYPL1, MAP1A, TYRO3, PSAP, KNOP1, PDLIM5, NPIPA9, GYG2, KRT34, ARSG, NHSL3, CDC42SE1, HYOU1, TIMM8A, MPZL1, BRI3, CAMTA2, PNPLA6, MVD, C11orf24, COX7A2L, CTSA, CARD6, LRRC1, NACA, ZSWIM7, DISP2, STAM, TMED4, C1orf105, RDH11, PCDHB8, POR, PHYKPL, KIF1C, SLC20A2, C3orf52, NUP62, CSNK2B, MRPL2, TRAPPC2B, UQCC6, JAG1, FBXO34, SQSTM1, COX6A2, PABIR1, MICU1, MYH2, HCCS, UBE2D4, PITX2, RAMP1, IFITM3, OBSL1, AKIP1, WASHC2A, STK38L, IGHMBP2, MED27, CCNY, VPS28, COA1, RAB4B, CDH2, CDC34, SLC12A4, ATF4, FAM151B, STN1, SLC3A2, TRPM4, JPT1, ZNF207, PRUNE1, RNH1, MEF2D, TMEM117, LIMS1, NFIX, UCHL3, MIEN1, HS1BP3, ZNF721, PLXNB1, TRPC4AP, STAMBP, C1orf198, TMEM134, ACO2, SH3YL1, SNX29, NES, SLC25A42, MRPL20, NAA50, PPP1R27, BTF3L4, EHD2, SEPTIN8, AZI2, TMEM230, HIPK3, PLCD3, UROS, NUAK1, DTX4, CFLAR, ZDHHC5, TM2D1, SMG9, ABCA3, SLC66A2, ENO1, LYSMD2, EEF1D, PLD3, SPCS1, URGCP, KLF5, GSN, PIP4P1, RACK1, ACOX3, FSD1L, SPSB4, RNASEK, NOTCH3, SRGAP2, KLHL30, HTATIP2, UBA1, CUEDC1, KLRG1, CDK2AP2, HSF2BP, GRHPR, TRMT2B, MYO18A, PRR5, IDI1, BTBD9, RNF19B, PPA2, POLA2, RTN3, TMEM179B, ICAM1, LIG1, TAF13, KNSTRN, TANGO2, ZCWPW1, RAB15, GTF3A, DGLUCY, RHPN2, MACO1, PTPN21, BCAT1, GRINA, TNFAIP6, ZHX2, CERS1, SRGAP2C, REXO4, DYM, TEAD2, MYOM2, PITX1, SBF2, BOLA3, HADH, MCRIP1, NDUFV1, F13A1, DUSP28, WTIP, C1orf74, SLC44A2, EIF2B1, SSBP4, DIPK1A, SNX15, DNAJB2, CDKAL1, ZNF761, INKA1, PLIN3, SPTBN1, OPLAH, HAGH, SKP1, LAMB3, RPL9, KDM2B, ISOC2, DCTN2, EIF3M, AGAP3, PRADC1, SLC7A1, RBM5, NDUFA3, SEC61A1, MFSD11, TMEM150A, ADIPOR1, WASF3, DCAF10, MPI, ABLIM3, CD46, CNBP, HSPB6, VSIR, MVK, ARMCX1, UBL4A, COQ10B, DUSP13B, TRPV2, GATD3, FADS2, PLAGL1, ANKRD9, ZNF764, RNF146, SMIM10L1, CTNNA1, TICAM1, NBPF20, ZFAND6, CREB3, KLHL25, BRMS1L, KIF13A, TOM1L2, RAB4A, MANBA, HJV, ANKRD2, KAT5, ANKZF1, MACROD1, USP13, SMCO4, NDUFB1, ACOT8, MYCL, ENOX1, AKR1C3, FAM227B, ATP6V1H, GADD45A, DNAJB6, NIT2, RNF11, SNURF, ACOT11, GALNS, METAP1D, HES6, SNAP23, EGFLAM, PKMYT1, AKIRIN2, HSPB7, ZNF875, BLOC1S1, SLC25A33, DYRK1A, FXN, CHCHD10, HDLBP, ESYT1, PLAA, MFF, VAT1, VASH2, ENOX2, ZNF622, PPID, DRC3, GARS1, RAPGEF1, TPP2, KCTD7, NAA10, ADO, MEMO1, NINL, DEPTOR, LGALS3, MICAL1, PHF23, CDADC1, BROX, ITGA7, PMVK, IFFO1, FAM161B, RPAIN, MICOS13, KCNS3, COQ5, INHBA, GPATCH1, SPRY2, NPIPB4, POLR2L, PHPT1, ZNG1F, UTP4, NUP88, B3GALNT2, ITPA, VRK3, PPP2R5A, CYBRD1, TGM1, GEMIN7, HUS1, TMEM38A, INF2, HDAC9, SCFD2, ADAM17, FYRD1, PPARD, SLC22A15, PSMB1, ACAP3, PLPPR2, ZNF195, CACYBP, ZBTB49, DIP2C, KAT14, EPHX1, ZNF7, SGTB, BID, SNAPIN, RPS18, ARL16, ELOC, ALDOA, AOPEP, ADCK5, NDUFV2, CCNB1IP1, BBS2, ARL8A, IGFBPL1, PCYT2, NUP93, RPN2, RIC8A, STX2, ACOT13, KDM4B, DUSP16, TEX19, HMGXB3, COL14A1, HARBI1, ZSCAN2, PPP2R5B, ZNF384, USP14, VGLL4, CHPT1, EML2, BORCS5, CHRNA1, RANBP1, FAM177A1, TNFRSF21, TYW1, EHBP1L1, CDKN2B, ZBED5, ZSCAN21, PSPH, CTH, ATF7, MAST2, C1orf50, PPM1K, VPS36, PET117, CAP2, SARS1, SMARCD3, DEAF1, RPS6KB2, BEX4, CDK20, TRAK1, NUDT9, CDC16, TMEM177, SERF2, ILRUN, GDE1, LCMT1, NOP2, ZNF814, MYORG, RELB, HSPA1L, CNNM2, NDUFAB1, WDR70, C19orf12, ZBTB7A, NUP42, NAP1L4, USF1, ZNF416, WBP2, ARHGEF17, IRF9, OSTC, GLRX2, COG2, PPME1, PHLDA1, CAMSAP1, RPS8, TSPAN14, HEY1, FEM1B, CCAR2, DTWD1, PRXL2C, SRP72, CORO7, GTF2H5, SEPTIN6, ARMCX2, LONRF1, FLVCR2, NFKB2, RABGGTA, HTD2, SNX3, BCL7A, SH3BGR, DDAH2, TOM1, MYOZ2, NFX1, ABR, YPEL2, ASPNAT, CSNK1D, NANS, DMAC2L, RBM4, EFEMP2, FOXO6, MAPRE1, PARVA, CDC42, MEA1, RGS2, VDAC2, PPP3CC, RTN4, SUPT6H, MAGED2, PDHX, PRMT5, SDHC, SC5D, DERA, LRRC56, IRF2BP2, SLC25A25, CERS6, STYXL2, EXOG, MLF2, RTN2, UBTD1, MYL6B, ELAC2, AIFM2, GTF3C1, TTLL11, TMEM186, ANAPC11, GET1, FARSA, SEL1L3, BIN3, ACACA, RAB24, UBE2W, ZNF556, OGDH, NUPR1, IPO13, UBQLN4, FXR2, ITM2C, FPGS, COA4, COG4, UBFD1, MRPS7, ATP5MF, COX7A2, CMIP, TRIM8, MYL5, HACD1, SHQ1, GRB2, NID2, SRXN1, TP53I11, PGBD5, C17orf58, SOX11, MARS1, ACSF2, SNX19, ACOT9, ELP3, PTGR1, LHX4, RSPH10B, MSI2, MAP3K10, GTF2A2, INPP5A, USP18, CUL1, PET100, LPIN1, PQBP1, MTOR, CLIP3, CENPP, FUCA2, SCYL1, TSEN54, SELENOW, MTHFD2, HMG20A, DBNDD1, HSPA14, FAM174A, PEX6, NPIPB13, DIRAS1, NQO1, PYCR1, NAA38, SBK2, TP53RK, NUDT4, UTS2R, BHLHE40, GDF1, ZNRD2, SNRNP27, MAP6D1, PACSIN2, CREM, BRD4, DPY30, ATP6V1E1, XRN2, SEH1L, FBXW4, LMOD1, PPIA, ST6GALNAC4, SYDE1, NR2E1, ZBTB18, DOK7, DNAJA2, TRO, UQCRFS1, MMADHC, ZNF232, DNAJB11, FBXL3, PTDSS2, ANKRD46, TMEM169, TTC4, MYL9, RAB3GAP1, BECN1, NXPE3, PVR, CDKN2C, KREMEN1, ARHGEF7, MMP15, CPQ, CFL2, DVL1, ARHGAP23, CYSTM1, SETD7, NOP16, H2BC21, ZNF106, H2BC4, RNF7, WDR45, KCTD13, SLC1A4, RBBP4, MAP1LC3A, FBXL12, KDM6B, ANKRD13C, KARS1, PTGDS, CREG1, NSDHL, PSMB5, WARS1, MSRB3, TAGLN, HSPA5, CRIP2, TP53INP1, G3BP1, ITPRIPL2, MPP3, SH3KBP1, ABCF2, MYL12B, FABP3, CHST7, NPTN, RNF144B, HLA-A, TMEM9, MEGF10, TSG101, GSTM3, ATF5, LOC102724023, OSGIN2, MED8, EIF2B4, DCAF6, PTP4A1, KCMF1, ING1, ANAPC7, WNT3, CDV3, APOE, ARHGAP6, PCYOX1, GGA1, SRPRB, AFG3L2, PGF, TEAD3, TBC1D1, RFX2, DTWD2, GPAT4, BORCS6, PPM1N, RMND5B, GGA2, SLC35E3, DCTN3, MYL6, MRPL14, PLIN2, PSMC1, DAP3, COMMD3, JMJD6, HYAL3, FMNL1, FBXW2, MRPL21, ENO3, RBM28, CEMIP, HMGCS1, MCU, NCAM1, SS18L2, UQCC4, ANKRD39, TECPR1, MEGF9, HES1, GYS1, SLC44A1, POMT2, AKR1A1, SCO2, SNAP47, TRMO, CEACAM16, VPS45, NFKB1, CARS1, GOT1, KEAP1, MAP1LC3B, BORCS8, ZSCAN16, CCDC28B, L3HYPDH, TP53INP2, CCDC106, FDPS, HBEGF, TMED2, YPEL5, TIAM2, ECE1, AGBL3, PFKM, APBB1, SLC25A23, CSNK1G1, NDUFAF1, PGS1, SATB1, TIMM23, BOK, GOSR2, ATP5F1C, SLC2A10, CRLF3, ABTB2, ATPAF2, FAM76A, NATD1, TMEM126B, ITGB1BP1, ARMC9, SLC19A1, ZFHX2, CHRND, EIF2S2, DDO, WDR20, PCK2, SERF1B, CBLL1, PCDHGC3, DGAT1, STARD4, SHISA4, PSMA7, NHERF2, PRICKLE3, SNRPN, CYP51A1, TEX264, CIPC, PLPP5, HAPSTR1, CCNC, TXNRD1, ME1, BCKDK, UBL5, ZNF677, PSAT1, MRPL10, SAFB, PDLIM2, SLC40A1, BUD23, TMCC2, COL1A1, TOMM5, CACFD1, DGCR6, C1QTNF2, RCOR2, MCRIP2, SLC39A7, TOP1MT, CCDC97, LRFN4, SPATC1L, SMDT1, MAGED4B, CASS4, VPS37A, LDB1, PTS, NIPA2, SPON2, PRDX5, RASSF3, ANKRD1, TRAPPC2, ATP6V0E2, ITGB1BP2, E2F6, DPP7, SUSD6, NRBP1, TXLNB, SLC60A2, PRKAB2, NPLOC4, PSMC5, COQ9, CEACAM19, HCN3, CBLB, PIPOX, SPATA2L, KRABD5, JAG2, ENHO, IGBP1, KIAA0513, MYMK, PLEKHG5, REEP5, NR1D1, PEX7, CYB5R3, TTC24, ORAI1, SLC26A6, VSTM2L, SELENOM, SPIN2B, CASKIN2, TLCD2, RAPSN, PSMD11, BCL2L13, RPL10, QTMAN, AAMP, VAX2, FTSJ1, LRRFIP1, SDHB, GSDME, OPA3, DNALI1, WIPI1, KATNBL1, CFDP1, ATP6V1C1, PYCR3, CTSB, CYB5R1, PDHA1, PIR, PJA1, BMP8B, DDX56, STT3A, PPP1CA, UCP2, COMT, BRF1, BRF2, NAP1L1, ABITRAM, EDC3, MYOG, FAM229B, SRM, GABBR1, UTP23, TPI1, GMPPB, STAG3, MOAP1, GALNT11, MIF4GD, TMEM147, FNDC1, TUBA1C, MFGE8, PMS1, FDFT1, SUPV3L1, FHIP1B, INO80C, ADAMTS14, MTRES1, EIF3G, INSIG1, TPPP3, ZNF548, CLN8, TRPM3, PIN1, SIRT2, TDG, OGFOD1, RNF24, CLCN6, LMOD3, TPM4, SYNC, AGBL5, TMEM53, KLC1, MPST, PSEN1, PPP1R15A, BLCAP, BRPF3, BTG1, IRF2BPL, C9orf85, TMEM63A, VWA5A, YME1L1, CMKLR1, SNU13, NDUFAF2, OR7A5, USP2, ETFB, COPS7A, CHRNB1, OLFML2A, DIMT1, ACVR2A, TMEM50A, SHF, TTLL4, ZNF3, THEM6, NUDT19, MRPL16, MAK16, MAPRE3, INTS12, FAM89B, TNNT1, RNF122, HRAS, ERBB3, SLC45A3, BLVRA, DUSP6, PSEN2, MCUR1, PHKG1, GPHN, GDPD5, VANGL2, MTX2, CAVIN3, INPPL1, REEP2, RPP14, GET4, IGF2, PRKAR1A, PDPK1, CD99, MPV17L2, IGFBP5, FAM78A, DORIP1, CPEB4, ENSA, CBX8, ALPK3, SUPT3H, TNFSF4, SEMA6A, MCAM, FGFR4, CD151, WDR73, FBXO32, UBE2K, NRDC, FBLIM1, LRWD1, CARMIL1, CIAO2B, THBS4, FIS1, MAPK14, DNAJB5, FBXO25, EZH1, TNS1, EIF2B2, TIMM10B, TRIB3, FSD2, CLPTM1, DYRK2, NME1, ZNF226, PLA2G15, ZDHHC9, POLR2F, EIF4A2, PSMC4, ATP2A2, RHEB, PINK1, LEPROTL1, OXSM, SREBF1, STAT5B, NDFIP1, VDAC1, KLHL12, TIMM8B, UBE2B, OCIAD1, ABHD16A, FAM171A2, SGCD, PFDN2, HSF1, SETD3, TMC7, HDAC5, CHST3, TRAPPC2L, AMACR, CAV3, GPX7, ZNF778, ZNF408, MKNK1, VPS37B, ZNF530, NMT2, UCN, LRP10, IER3, RPS6KA2, DACT1, WWP2, ADAMTS4, IDH3A, TGFB1I1, SCML1, GDF6, NDUFAF7, TLN1, DNAJB9, TRIM16, ST8SIA5, CRIP1, NBPF1, STIP1, STX1A, WDR45B, ZNF93, UBE2A, H2BC11, TIMM17A, EXD3, DKK3, TRIM55, TALDO1, PNPLA3, CD81, LMAN2L, EEF2KMT, TNIP1, MGST2, CRELD1, SGSM3, ZNF394, RBSN, POLR2D, NPIPB12, EIF3L, C15orf40, PNKD, YKT6, MSMO1, TMEM59, HSFX4, DDX5, PCGF3, BCAS4, COQ8A, TAS1R1, APBA3, DLGAP4, FASN, POMP, TSFM, TTC13, NBR1, ZNF287, AP3M2, OTUB1, HSPB1, TUBB2B, ZNF593, SLC25A20, POLR2G, CDIP1, AGO4, SLC36A1, DCXR, ZNF516, RPL26L1, FBXO9, CSTB, RAB7A, C1D, TSPAN7, RBX1, SLC33A1, CMC2, RWDD3, GDF15, BCAM, RNF217, NARS1, MAX, PRMT1, NPIPA7, METTL21A, PLEKHH3, MRPL41, ADISSP, MYPN, SGCB, BICD2, IFTAP, ZNF431, TIMM23B, FOXO1, RABIF, YEATS2, SERTAD3, GMPR, EMC10, ZNF174, VAPA, CPZ, CNPY2, DNAAF2, NDUFA13, ARHGAP39, ACTC1, MOB1B, MAP1LC3C, EIF4ENIF1, NUDT16L1, ANAPC16, SSBP3, FOXJ2, SCAMP3, ATP1B3, TMEM109, CORO6, UBE2D3, SNX21, PIGC, UCK2, SLC17A5, ODC1, FAM120C, SGCA, RAET1E, TMEM167B, TNNC1, MISP, ANKRD10, TRUB2, ENDOG, NFKBIB, MRAS, AQP3, ITPKC, NAT9, U2AF1L4, ZHX1-C8orf76, JAM3, EGLN3, N4BP3, CEBPZOS, HIF1AN, FBLN7, SPAG7, RASSF4, ATG16L1, TIRAP, UPF3A, ARMCX3, SRPX2, CASP3, DNAI4, TMEM11, RUSC2, PNMT, PANK4, SLC25A13, AVPI1, DAPK3, GCAT, BTBD6, CASTOR2, ST8SIA2, MTCL1, RNF14, EXOC3, PHETA1, TMEM205, H1-0, SRF, SLC25A3, MID1IP1, JOSD2, MDK, CYC1, WSCD1, PPP1R7, TSC22D2, CLTB, DERL2, BUD31, CDC26, TUBB, SPG21, BYSL, RABEP1, NAA60, DENND6B, H2AC6, ARHGEF39, CALM1, P4HA3, LMO7, RARRES2, SCARB1, FAM20B, LAMP2, SERINC3, TNNC2, COMTD1, KRABD4, YTHDF2, PHTF1, SYNGR2, ADSL, PSMD4, CCDC18, TPM1, HES4, R3HCC1, CDKN1A, CTIF, ANK2, MSC, MYBPH, TTC9, ZGPAT, GATM, MITD1, LARP6, TP53I3, ZNF623, SVIL, ZPR1, RAB3A, HEMK2, SELPLG, YWHAG, ARAF, SETD4, FHL3, JAGN1, RHBDF1, RPP30, PSMC3, ACIN1, LIMK2, AGO2, ZNF280A, ARMCX6, INKA2, PDGFRB, POLR2J3, ASNS, MTFR1L, PFDN4, MRTFA, PRORP, KIF3C, PRMT2, WDR77, MYH1, TNK2, SMC6, CCT4, G6PD, CKB, SDC2, SGTA, RWDD2A, SEC13, DVL2, TINF2, ZFYVE1, C22orf39, PTPA, TRAF6, GARIN5A, S100A4, BAG6, COX16, EPM2A, MFHAS1, MRPS5, IFI6, THSD1, RPL35, ZBTB25, HIRIP3, TIMP1, TCAP, SPEG, HSPB8, PLAAT4, MTMR12, RPS19BP1, NIT1, ACTR10, PDXDC1, BKGD, SLC7A5, ADAM23, ABHD15, TMLHE, SSPN, KCNG1, MRPS11, RABGAP1L, AGFG1, DSTN, SHLD1, IRGQ, NREP, COX4I1, ZNF302, KLF7, MTERF4, TMX2, SERINC2, FNBP1, MYADM, CLCN5, TCF25, GRAMD4, SOBP, RPS26, E2F8, URB1, RPL5, KDM1B, NXN, THUMPD2, ALG12, CCT2, OSBPL2, FGFR1OP2, TMEM120A, KCNE4, LOC122455342, TBX2, SYNJ2, TREX2, RIIAD1, DMPK, SEC61A2, BOP1, EIF4EBP2, C2CD3, ZBTB48, ACTR1B, TEP1, POLD2, SPATA24, C12orf75, TMEM9B, ARL5A, ABHD4, PIH1D1, COX5A, ARL8B, GTPBP6, STK25, CAMTA1, HSPB2, APOBEC2, BMP1, BSG, METTL6, PKDCC, MYL4, PCBD2, SRPK2, EPHB1, DYNLT3, ASB8, CDK2AP1, MTRR, SPCS2, PLPBP, PGLS, GNG5, PPM1H, CCDC3, SIRAL2, DUSP14, TET3, DHRS7, OAZ2, CCDC43, MARCHF6, KCNN3, PLXNA3, NAA80, PPP1R3B, CDKN1C, MYL12A, ARRDC1, KRT31, PCYT1A, PPP1R3F, COPS6, ZC3H8, SLC41A1, ABAT, CFAP410, MOSPD1, TMEM86A, TSC22D1, CYRIB, IL32, COX6B1, RIT1, CIRBP, C1R, SEPTIN9, TMTC4, PLK3, H2BC12, TSPAN9, KRT80, ATP6V0E1, RAB7B, HSPA12A, TMEM132A, COPE, MAP3K7CL, UBE2E1, NOL3, GRK3, DDB1, OSGIN1, SLC66A1, RBMX, JKAMP, DDIT3, IGSF8, COPS3, EIF3I, STBD1, CARD19, TMBIM4, KLHL22, MYL2, LAMB2, UTP14A, LTAP1, TRPT1, CTTN, BGLAP, LAD1, MSS51, DNAJC16, CAMK2G, TERF1, ZNF589, DEFB103B, LIN7B, SCAF11, CCDC9B, TNNT2, TXNL4A, BCAS1, HAX1, AHSA1, ACAD11, PDRG1, RPA2, BLTP3A, TRAF5, COL5A3, DOK3, SYNPO2L, PKM, ZNF44, TPM3, PHGDH, UBE2E3, DLAT, AK2, TTL, SLC35G2, SLC6A6, CNOT4, GEM, TRIM45, BCDIN3D, ERBB2, RGS16, PROB1, FADS1, MTURN, FLOT2, MBD6, TAX1BP3, CDH15, TP53BP1, XG, SLIRP, MTPAP, TRMU, CLCN4, STRN4, CHTOP, PPP1R12B, SWI5, RAB28, ZSCAN9, DBI, FTL, MAPDA, PLXDC2, BCR, EIF2B3, BMP8A, NCDN, RPH3AL, EIF3C, MAD1L1, HCN2, MFAP5, KLHL9, ERI3, FAABTP, APOL4, RMDN1, MTFMT, DDX3X, METTL1, ITGA11, EIF4E2, STAC3, SPHK1, MED31, TSPYL4, CEP68, TSNAXIP1, PEX2, MYF6, KMT5A, C16orf46, ZSCAN30, ITGB3, WASF1, RHOC, EOLA2, TCEA3, ALKBH7, C14orf132, GLRX3, IFNAR2, DCAF5, ATP6V0A2, PDCD6, GRK4, VEZT, ASAH1, HSPA8, MLLT11, EIF5, HNRNPC, TSPAN3, IGFBP7, MCUB, PRMT2IP, SNX17, CCDC102B, SMPX, VTI1A, VHL, LTBP3, LAMTOR4, MORN1, TNS3, SBDS, MREG, VMA21, SPIN2A, TFCP2, ARHGAP10, POLL, COLGALT2, ARHGEF2, ABLIM2, HSD11B1L, UNG, SPRED2, MRTO4, TSPAN13, MORF4L1, VASN, PCGF5, PSMD7, CNN3, DECR1, ZNF561, SPTAN1, ABCD1, TEX30, ZC3H3, VAC14, OXNAD1, TMEM120B, NFYC, FHL1, LSS, HDGF, TNNI1, ADARB1, MRPS6, CWC15, ZNF286A, ST6GALNAC6, TMEM87B, MAPK1IP1L, RAMACL, KIAA1549, AFAP1L1, HDIP1, DUSP22, UBE2L3, SLC25A44, KLHDC8B, DUSP3, SORT1, MIMS2, TRAPPC6A, GORASP1, CCZ1, DYNLL1, NECAB3, QKI, PIGS, TMEM185A, PNO1, PDCD2L, GPX3, UNC79, YARS1, GOLGA8B, GPR153, SLC25A4, MRPS12, NGRN, BCL6, SERINC5, BNIP1, EIF4G1, ANKRD40, ICAM4, GPATCH4, C19orf53, ARPC4-TTLL3, XBP1, TUBB6, JMJD7, TMEM97, TESK1, RANGRF, CSDC2, YIPF3, MAP1LC3B2, MTHFR, ETFA, RAB6B, ZNF234, SH2B2, CYB5B, RNASEH1, RALB, THAP6, SLC67A2, C1orf216, TTC17, ASB1, CAPRIN1, TUFT1, MSN, ITGA9, SNRNP35, CCDC32, ERG28, LDLRAP1, ANTKMT, SLC4A1AP, ATOSB, TUBE1, GEMIN6, RASL10B, DBNL, NCBP2, MICA, AP5Z1, COPS5, ZNHIT3, MTERF2, SFMBT1, MFSD2A, SGF29, PPP3R1, CILP, PER2, RHOB, FERMT2, NPC1, HINT3, KLC4, PRELID3B, HOXA7, ACOX1, SLC8A3, SORCS2, HM13, TPST2, FBXO10, MMP11, FADS3, IKBKG, RAB40B, ZBTB47, C10orf88, FKBP4, ATG101, INSR, MRNIP, RNF130, SNTB1, SLCO3A1, GABARAPL2, ARL4D, SEC14L1, FEM1A, PDCL, PFN2, DMAC1, VPS35L, UBQLN2, ZNF28, ASCC1, ACTA1, OGT, BAD, TDRKH, C11orf58, NDUFV3, DCLK2, ARMH3, SLC1A5, CHMP5, MAP4, VPS26C, SLC16A2, IMPDH2, GPD1L, MOCS2, MRPS24, CTXN1, TBX15, DDA1, PRKAG2, ATP9A, MXRA5, NEU1, C15orf61, POLB, CTU2, ZNF668, TUBA1A, BTN2A1, NINJ2, PLPP1, UBE2F, SCCPDH, SCO1, BEX2, PHYH, SLC30A5, LSM11, ZNG1B, ADAMTS7, ANGEL1, MAST4, ARL17A, NEIL2, NDUFA5, ZNF827, HADHB, SFXN3, RBM4B, AAR2, TRIM72, UBE2H, SFRP4, UBE2D1, SLC31A1, THTPA, SERPINH1, CCNDBP1, PHF1, PUF60, TEAD4, CHMP3, GPKOW, TFG, LOC102724560, PLPP7, MVB12A, NAT14, UBASH3B, PDHB, ANAPC5, PXN, FLCN, DNAJC12, RRP8, SGMS1, TPM2, CFAP68, NCKIPSD, ZNRF1, FNDC5, TBC1D8, ACTN4, CCDC141, TTLL5, ELP1, SPOP, LENG1, CHAC1, MYL1, POPDC3, BIN1, RNF227, LOC730098, COL11A1, AFP, UBE2G2, CD63, TKT, RNF41, NAXE, DHCR7, NFKBIE, POLR1D, COX7A1, GTF2H4, KPNA6, TULP4, ZNF33A, PDCL3, ZFAND5, ZFYVE26, ANXA6, ZNF138, RNF10, KISS1, ANXA7, COX17, FOLR1, SCD, ITGA3, HEXA, PM20D2, HSD11B2, RSF1, UNC5B, TAF6, C8orf58, DUS1L, IDH3G, ACOT2, HYPK, KLHDC3, CCDC69, BCL2L1, STOML1, MPRIP, PGPEP1, FAM151A, ACSF3, PGD, SEPTIN5, RBFOX1, VAMP3, UST, ZNF433, SQLE, GGT7, H1-2, MYL11
